Paper: PMC5428979
Source: Rummagene, which extracts columns of genes from supplementary tables. Genes are given as human symbols even where the study used another organism, and not in the table's order.

Column: pgen.1006760.s009.xlsx-S4_HCT-Unnamed_2
Caption: **S4 Table**  Generalization of variants previously associated with seven red blood cell traits in European-, Asian-, and African-ancestry populations to HCHS/SOL Hispanics/Latinos.A: Hematocrit; B: Hemoglobin; C: Red Blood Cell Count; D: Red Cell Distribution Width; E: Mean Corpuscular Hemoglobin; F: Mean Corpuscular Hemoglobin Concentration; G: Mean Corpuscular Volume.CAF = Effect Allele Frequency; N = number of study participants; NR = not reported; "—" = alternate allele not reported. Generalization was based on statistical significance (r ≤ 0.05) and directional consistency with the published variant in HCHS/SOL Hispanics/Latinos.(XLSX)  Click here for additional data file
Genes (10): ABO, BRAP, G6PD, HFE, HK1, PRKAG2, PRKCE, SHROOM3, TFR2, TMPRSS6

Column: pgen.1006760.s009.xlsx-S4_HGB-Unnamed_2
Genes (17): ABO, AKIP1, AP3D1, BRAP, G6PD, HFE, HK1, LIPC, NPRL3, P2RY6, PGS1, PPCDC, PRKAG2, PRKCE, SH2B3, TMPRSS6, VEGFA

Column: pgen.1006760.s009.xlsx-S4_RBC_Count-Unnamed_2
Genes (18): ABO, CCND2, CCND3, CRHR1, G6PD, HLA-DQA1, KIT, KITLG, LUC7L, NEUROD2, NPRL3, NUTF2, PRKAG2, PRKCE, SH2B3, TERT, TFR2, TRIM58

Column: pgen.1006760.s009.xlsx-S4_MCH-Unnamed_2
Genes (31): ARK2N, CCND2, CCND3, CITED2, DENND4A, EIF5, FAM234A, FBXO7, G6PD, GMPR, H2AC17, HEYL, HFE, HMOX2, KIT, LUC7L, MARCHF8, NKX2-3, NPRL3, PTPRC, QKI, RCL1, SPECC1, TFRC, THRB, TIMM23, TMCC2, TMPRSS6, TRAF4, TYMP, ZDHHC19

Column: pgen.1006760.s009.xlsx-S4_MCHC-Unnamed_2
Genes (15): ABO, ALDH2, ANK1, ATP2B4, CAPN15, CCDC27, NPRL3, PIEZO1, SLC12A7, SLC4A1, SMIM19, SPTA1, TAF3, TMEM79, TMPRSS6

Column: pgen.1006760.s009.xlsx-S4_MCV-Unnamed_2
Genes (32): ACOXL, BBS7, CCND3, CITED2, CORO1B, DENND4A, G6PD, HFE, HMOX2, IKZF1, KIT, LUC7L, MARCHF8, MLEC, NPRL3, NUDT19, PPCDC, RASA2, RBM38, RCL1, SH3GL1, SMOC1, TFR2, TFRC, THRB, TIMM23, TMCC2, TMPRSS6, TRIM58, UBE2L3, XPO7, XRN1
